Paper: PMC11609529
Gene lists read by software from the paper's tables and supplementary files (Rummagene). Names were converted to human gene symbols, whatever the organism studied; row order is not kept.

Column: mmc1.xlsx-Table_YM_DEG-Unnamed_1
Genes (1908): TSPAN9 ERMP1 PHLDA2 HOXA5 COPS6 COL4A1 TTYH3 CDK20 TNFRSF6B IFI27 BHLHE41 CCNE2 HERC3 SCML2 DMPK ETS1 SNAP91 CPNE3 HPS4 NRG1 ETV1 CCDC15 TRNP1 NEO1 JMJD7-PLA2G4B ZSWIM4 CLPP ANXA10 LHX1 FIG4 MAP3K21 RNASE4 DAGLB MRPL49 SERGEF RBPMS SGCB APOL1 ADGRG6 GKAP1 FHOD3 SLCO1B3 MEF2A PLXNA3 ANKRD39 AFG3L2 SLC25A22 BCOR CSGALNACT1 CTSO RASA2 EPHB6 PSEN1 IRF9 PARP4 TRIP13 ITGBL1 LCTL MGAM GSN NUF2 ANGPT1 DIAPH3 TLCD5 IPMK POLR3H LYSMD4 VWA5A C14orf132 HMGA2 GZMA REEP4 HSD17B7 GABRE SDHAF4 ATP6V0D1 MAP4K4 TMOD1 TSPAN2 TTLL11 TESMIN DAW1 MPZ VPS41 C9orf72 TIMP2 TMEM106A PDGFB GPC6 PARP16 FASN RNF227 BMAL2 FZD8 CLEC2B NDUFAF2 COL5A3 SH3GL3 LBH PROS1 REN NME1-NME2 WNT10B IER3 SYNC IL12A RAD51B SACK1D CORO1A CACNA2D1 JADE2 MACF1 VHL MYLK ACSL5 SPRED2 GALNT4 CTSA DCC GCAT RHOJ RAB11FIP5 PLEKHB1 ARHGAP18 EFNA3 P2RX7 ACADS SERTAD4 WWTR1 DDX50 CACFD1 ETV4 POLD2 PTGR2 NPFF C21orf91 C5orf34 ANKRD52 ADAM19 HJURP P2RY6 PCSK9 TENM2 CACNG8 DHCR7 STEAP2 PIK3C2B DAGLA ANO5 TRIM6 STOML2 NOAZFP TXNIP ZNF596 NQO1 ZHX2 TRIP6 CDH24 NMI PLEC OSTM1 PSG4 SLX9 H2AJ SLIRP HOXD9 NUDT7 HYAL3 FKBP11 IFIT2 RUMY2 RGS2 CPED1 CTDSP1 ZP3 PHC2 TNFAIP2 MMD TRIM59 PIM1 ECE1 NMU ADGRG1 IQGAP2 KIAA1549 CFB SORCS2 PPIF TNC SERPINF1 SERPINE2 PLAAT1 SERPINB8 ACAD11 CYP2J2 DNAJC12 CYP27B1 QPCTL FN1 MMP14 MICALL2 GPRC5A SNTA1 ITPRIP ITGA10 RASL10A CFAP263 CDKN3 TENT5B PDCD7 KLHL5 SERPINA1 ANKRD44 ACTMAP MARCHF2 RAB27A RUMY4 IDO1 SORBS2 AURKA NCR3LG1 KLF11 FAM24B CYP39A1 CCDC102B IFIT3 DEPDC7 IFI44L ANOS1 TECPR2 UCN2 CENPW LRRC34 GPR37 RFC4 CADPS NTNG2 SLC35E4 ODAD2 VCPKMT ECHDC3 CCDC110 ADK PDP2 SERPINE1 GPR137C DOCK11 ARMCX1 EPC2 TMEM38A ITGAV ZP1 NFXL1 PHLDA1 SELENBP1 ANKRD7 PRIM2 FER NCALD SERPINB7 CDK18 OGFRL1 ATP7A EID2B DHCR24 ZFHX3 TMEM38B THSD4 PLPP4 SLC25A1 LARP1B UBA7 TEAD2 IMPACT TNFRSF21 FAM20C HMGN5 ATF3 GCFC2 DPM3 TRAF4 TEAD4 CHCHD2 GLRX RPL26L1 BAMBI ADGRF4 SGK1 CFH ETS2 CENPH GNG11 HSF2BP DEGS1 ANKH MARCHF3 PTGS1 RORA SLC43A2 PCCB FAM222B SEMA4C P2RX5 AJUBA STK32C DACH2 SLC14A1 FUOM HPCAL1 FOXL1 TRIM6-TRIM34 ABCB4 C3 SPAG4 STRADB PXDN GALNT7 CYP1B1 MDK C19orf81 ENG RPS10-NUDT3 NPR3 PPP1R35 GPAT3 CCDC57 ZNF611 CCDC127 CAPS SLC2A6 PSTPIP2 MTIF2 KLRC4 DDR1 CLDN12 PRMT3 TFAP2A LDHD FARSB CPT1B CD53 GLRB CLSTN3 DVL3 CNTN1 CYC1 SLC16A7 EFEMP1 ANKRD28 CMTM1 CTSK PTGFR F2R ARHGEF26 FAM162A PKMYT1 ENDOD1 IER5L TCF7 NPTN MZT2A EDN1 MYH16 DIDO1 PTTG1IP ZFTA IGSF10 SERPIND1 QSOX1 TFPI ZNF497 GBP1 EFNB2 HYI NRXN3 AOX1 RGS4 MYD88 CD96 PSMB10 ISM1 SH2D5 RBMS3 DACT1 CCNO SORD IGF2R AOPEP DLX2 STRA6 SIGLEC15 PTGS2 TYMS TCHP LMO4 NAV3 ADARB1 ARMCX2 PGM5 TIMP1 CLMB SLC25A30 LHB GPR160 GPR153 ELAVL2 TLCD4 BCL2A1 HPRT1 IL1B SKIL HHIP SPPL2A SLC66A3 OLIG2 RDM1 C16orf95 FADS3 IRF1 TM4SF1 EPG5 TMEM127 CAV2 PDE1C IL4R SYTL2 ST6GALNAC2 ANKRD29 NMT2 APOE BMPR2 MFGE8 B4GALT7 OTULINL DISP1 TUBA1A SYNJ2 DEPTOR KRT86 SEMA3F BGLAP TCN2 APLN ADM5 PTPRF RXRA TIPARP NCOA5 EHD4 CUEDC1 CCNJL MAD2L1 ECI2 FAM216A SLIT3 CXXC4 VARS2 ZBTB1 C6orf89 CYB561 MAT2A PTGR1 FDFT1 LIAS ZNHIT6 SLC38A12 CENPM RASSF8 HDAC1 PSG5 SLC25A44 HIRIP3 KRTAP4-9 PPM1K LIN7C ENPEP MME ANKRD18B MPRIP IGFBP7 CHSY3 ANKRD18A SPSB1 GLUL TSLP TINAGL1 UBD CD58 DYRK4 H2BC12 RTP4 DAG1 ECSCR PARP10 CHCHD10 ITGB2 CDH6 CSF1R TRIB2 TMEM231 FAHD2B GNB1L NOG PTX3 CHST11 H6PD SRGN RNF169 IKBKE EDEM3 VEPH1 KCNIP3 TMEM62 PHF23 PAFAH2 BEND4 CBX8 PDK4 BNIP1 ADAMTS3 PPM1E SYNGR3 DUSP28 CRIP2 PSCA SHISA2 LRRC17 UNK BUB1 CDH5 EML5 THSD1 ANKEF1 TPM1 SQSTM1 ZBTB37 NACC2 SMG6 AXL TSHZ3 RPS27L ZNF25 IL27RA HOMER2 GPAM HSD11B1 HAUS4 COQ8A S100A2 NECAB1 FBXO32 SH3TC1 PRR16 CYP51A1 SNAPC1 PCDHB2 FDPS KHDRBS3 NOS3 TBX3 TMEM42 MANSC1 NGF CASTOR1 FH WDFY1 GUCY1B1 HOXA2 CFI NR2C2AP BAG2 SPRY4 VRK1 WASF3 KCNQ5 HMGB2 BEX5 KANK2 C12orf75 FGF5 ZNF613 PCDHB15 GBP2 MIMS1 CDS2 FERMT1 HAS2 HINT3 MNS1 RPUSD3 ZDHHC14 CSAD TPX2 ZNF280C NOCT H2BC5 CNIH3 YJEFN3 METTL27 SIX1 NLRP3 ELL3 NR4A2 SAMD4A KIAA1217 CDA CCNH TOB2 TRIM26 PLIN2 TBC1D8 CLCF1 P3H2 ABL2 CDK19 PPP1R3E SAMD11 TMEM144 CSF1 TPD52 JAG1 NELL2 OAS2 RAB3A BCORL1 CDKN1A REXO5 C6orf47 MED17 PRICKLE4 SLC27A5 TFEB PVRIG PROSER2 MRPL24 TGFBR2 IL7R MYBL1 CFLAR FSTL3 NPR2 DNAJC6 ACBD7 RNF122 TBC1D2 PLD3 TBC1D23 ZMIZ1 TRIM8 PHLDB1 BMP6 EPHA7 PCOLCE SMS VMAC MTHFS KREMEN2 KLC3 CALHM2 ATOX1 CPA4 ZNF674 HOXB5 DLG5 FOXC2 CKS2 IFI6 C1orf216 HMGCL FIBCD1 GLIS3 KLF5 CCDC9B REEP6 MXD4 OSBPL10 AGRN KCNU1 PLAC1 ZCCHC24 TRPV2 ZNF436 FAM171A2 STEAP1 ADORA2A CAPG PTGFRN AK5 CDT1 C5orf15 VARS1 CYTH3 LGALSL CCDC169 TCN1 QPCT TRIM16 METTL8 ATXN7L3 COL4A2 ARHGAP20 RNF144B COLGALT2 PM20D2 NXF3 SGK3 RADX NUDT6 ZIC2 SAMD5 TBX2 TIAM1 KIAA0232 ZEB2 PINK1 POGLUT1 FOSL1 FOXP4 IL6ST ZNF136 UFL1 ANXA2R DAB2 PLXNA1 PAWR APOL3 GHR EGR3 SIMC1 RASD2 LRCH3 AMY2B FNTB NHERF1 TMEM108 CDC20 AFAP1 YDJC SMAD7 SAP30L EFNA5 TMEM140 BOLA3 FAM78A PLEKHH1 ANKRD46 NBPF14 OSGEPL1 IDUA ZFAND5 ZC3H12C PIP5K1C SUFU CCDC157 PRMT6 CNTNAP3B ARID3B MRPL39 ITGA2 OSGIN1 ADRB2 ENTPD3 GCNT2 PTPN21 SPANXC BGN ESM1 MSMP CNTNAP3 TRIM7 HSPA5 ZNF629 BCL2L11 ZNF608 COL18A1 CDK15 IP6K1 ZSWIM7 TMEM74B CENPC CCDC159 ALG11 ALDOC PHLDB3 PLAGL1 ACP2 CAB39 B3GNT9 FZD1 BMPER RGL4 DRC10 EML1 MARCKSL1 EVI2B ARHGEF17 HIC2 FKBP4 FAM111B IGFBP6 RIPK2 PHLDA3 PRMT2IP TOX2 PRKRA PLXNB1 CMSS1 FAM217B SKI POLR3G MITF TOX TRIM58 SREBF2 COL5A2 TRIM62 ADORA2B KHDC1 NBL1 DTX3L ADAM12 TENM4 COL4A5 KRTAP2-4 CKS1B RASL11A SCAMP5 SKAP2 GCNT1 NEK8 RAB11FIP1 CACNG6 MMAB ZNF786 SMAD6 GARNL3 PNP PCDHGC3 CRADD EXOSC8 CNIH2 SPR SYTL3 SHB C3orf62 RCAN2 RCAN1 RNF39 ARRB1 NDOR1 VEGFA SELENOP RBM24 PAMR1 YOD1 HMMR COL12A1 CXCL5 FRS2 PTPRJ DEPP1 UAP1 CDCA3 NDUFC1 ANLN CREG1 NKX2-4 SSC5D C9orf40 SEMA3B MYOF IQSEC2 SOBP KLRC2 DCLK2 LY6K HPDL SSH1 ANTXR2 ISG15 THOC6 PSAP CEP19 SOCS1 CHST2 THEM4 EAF2 NMNAT2 FAM184A CCDC146 TMEM150A EMP1 ITGA1 VDR MRPL33 BLVRB ZSCAN31 FAM131C MPC1 LIF PLCXD2 PRDM1 TET3 WWC1 ZNF441 EEIG2 NPRL2 SCG2 CCBE1 PSTK B3GLCT TAS2R5 CCN1 SLC6A9 ERFE UBE2S DCTN5 DDIT3 CLU TBX6 TANK LDHA FICD MSMO1 SAMHD1 C1QTNF1 MCIDAS MFAP2 ZNF121 ELL2 CDK1 FBXL18 KIT RFLNA LENG9 PPP1R15A PIK3R3 NEK2 EIF4EBP3 PMP22 GPR3 ABHD14B KLF15 GMFG PTPN13 MARCHF4 TLR3 PAK6 CXXC5 DUSP6 DGKH CLEC2D GAD1 SERPINA3 MYO18A BLK CCDC78 CCDC69 SH3KBP1 AURKB HMCN1 LRP8 CYBRD1 TBC1D30 PBK SOCS2 JPH1 SYNM PPP1R10 ORAI2 HIC1 F12 HIVEP3 PER1 CYTH4 C1orf226 CABLES2 FNDC3B TMEM98 SMCO4 NET1 INTS13 ZBTB46 CEP290 PLAAT4 FRMD4A DNAH11 VGLL4 SHISA3 FBXO10 MTARC2 HIF1A HES7 IGFBP4 HDDC3 SC5D NPM1 PGCKA1 ERAP1 ZNF714 SLC20A2 TMEM156 MEX3C TSTD2 ADAT2 CNPY4 SLIT2 SETBP1 ITM2B ATAD5 FLNC COMTD1 SETDB2-PHF11 SNRK DPH3 ARHGAP19 PSMG1 NCOA7 AIM2 F3 LACTB AWAT2 ARHGAP11A-SCG5 DIS3L KRT7 JARID2 PLK2 ACTRT3 ATP10D OSER1 CCDC181 SLC4A2 GSTM3 TSPAN7 SNX15 NUDT18 ALDH1L1 PHF7 NME7 PLK1 AGPAT4 PRAG1 PARP9 SLITRK6 EME1 LONP1 DOK1 ARL4C MFAP3 SIPA1L2 ABCC5 SLAIN1 ATRNL1 COL6A3 NABP1 MANF TNFSF13 PLAUR KIF20A ICAM5 FIGN DHRS3 MIF4GD CCN2 RAB32 FMC1-LUC7L2 SOX4 LXN MAML3 CDCA8 TCF7L2 LIG3 SMAD9 ZNF189 P2RX4 CGN TSPAN15 HPSE KRT81 GPR63 MYRIP IRF2BPL IGF2BP3 MAN2A1 PITPNM2 SERPINH1 AK1 DUSP23 BCAN DENND3 ASMTL MND1 ATP6V1B1 HOXA13 SIRPB1 DUSP4 DCBLD2 ABCA7 RFLNB TLE4 SH2B3 SLC22A3 CPT1A NUDT8 GJB2 PTPRE IFITM1 COX18 ABR DHRS2 RDH10 TRAP1 HSPA4L TBXAS1 ABHD5 PPIC ANGPT2 DRAP1 TYMP LAMA3 CD109 MAP3K5 SLC25A13 RBP5 SLC38A7 TTC21B NDRG1 MOB3A BDH1 SERPINA5 FURIN BASP1 OXTR S100A3 LRP5 NRIP3 PLXND1 IFNGR2 ICAM1 RTL5 SYTL5 NUAK2 PUS7L SNRNP48 MXI1 ORC1 PHTF1 GPR137B SORCS3 MMP11 ISLR RNF125 KLRC3 AP4S1 NAPEPLD C6orf141 PTGES TTK SLC4A7 LRATD1 FABP5 CEACAM19 STX1A LRRC23 MECP2 MEF2C UGT8 SIRT4 SNCA UCHL3 CENPV PCDHGB1 SOX9 LOX HES1 SNN ARL14EPL SRD5A1 GALNT10 PLD1 ITGA11 ACTA2 SIK3 NOS1AP FCGRT ABHD8 TENM3 BPGM PRELID3A MIOS SOX5 PRDM8 SYNPO DDB2 SERPING1 TMEM59L CLTB CORO2B TMLHE PYGB AGT DIPK2A LGALS12 RASL10B ABCB6 ANK1 FITM2 DUSP1 SPANXB1 C8orf88 TSHZ1 ODC1 HSD17B8 RAI1 GAS6 LY6G5B FJX1 H2AC6 COL6A2 TNFRSF14 RRAGD FMNL1 C1QTNF6 DGCR2 SLC38A9 NOL4L XIRP2 ADD2 GOLGA7B COL16A1 SH3TC2 PCDHGA10 CCDC80 SPX FGF2 BCKDHA WBP1L MRPL2 HIPK2 ACADSB PTPN22 INA VGLL3 PLAGL2 CDC25C SFXN4 MGLL EHD1 IL33R HTR7 ADA ULK1 PTTG1 PGK1 EIF4EBP2 TRIL LAYN RABL2A ELOVL2 C17orf58 CD274 SCARB1 HOXB9 LCORL TAMM41 MT1F GREB1 LACC1 GALNT18 PMAIP1 SLC8A1 AFAP1L1 NXN NLN TXNRD2 DNAH14 FAR2 ULBP3 PAPPA SYDE2 CTH SIRAL1 GDF15 UNC5C ZNF644 ADAMTS1 GDNF CXCL3 RRAS2 CMTM3 BMERB1 CAMKK1 STIM2 SMIM3 PLCB3 ID3 TCAF2 GAS2L1 CCNB2 LTBP3 MSH5 SETD1B PCDH18 TGFB3 NXNL2 PEDS1 HMGCS1 ADAMTS6 THRA AHRR HDHD5 GLYCTK DUS4L ANKRD37 ITGA5 ID1 SHTN1 ADCK2 LFNG LDHC TMEM168 KLRK1 CAMK1G PLD6 C1R ALCAM TIMP3 IFNAR1 PCDH15 HOXA6 NUDT12 FST DTD1 JUN MGST1 SPAG1 KIF3B ARRB2 KISS1 EEA1 HBEGF CCDC190 MBLAC1 NFATC2 FAM89B STRIP2 MYEOV RNASET2 G0S2 GSTM4 NTAQ1 PARP14 RAB27B ACAT1 MVK TMEM265 ADM KIF2C L3MBTL2 COL7A1 ANGPTL2 S1PR3 BAIAP2L2 STARD8 LRRC20 F2RL1 EVI2A ASL BACH2 PLOD2 NR4A1 PDK1 ROGDI MTCL3 CELSR2 ARAP3 PCOLCE2 SNX10 BDKRB2 GLI2 NOX4 TMEM154 DCDC2 MTHFD2 HK2 EIF5AL1 KCNN4 PTGER4 PRR22 WFDC3 TNS3 REC8 ASGR1 RPL22L1 RLIM EDA2R PNMA8A SLC2A12 MSR1 DDAH1 MBNL3 APLP2 TSPAN14 LRP1 FHIP1A CARS2 SLC29A2 FRMD8 CYTH1 WNT5A RAB3B PDE4D DGCR6 HEXIM1 HCN2 COL1A1 ATP11B LAMA5 ARHGDIB RPL39L MDGA1 RGS16 LTBP2 GAN SLC25A35 GRN TNIK AMIGO3 ST6GAL2 CCNA2 ABCC3 KCNAB2 SH3BGR PCF11 ZNF425 RAC3 NAA60 LTB PEAR1 TICAM2 NIT2 ZNF33B CCDC85B PAQR6 NID2 ARPC5 GRAMD2B FAHD2A FAP CCT8 DBI IRAK2 SERINC2 SIAH1 LCAT MAGEH1 TRIOBP STARD13 CEP152 CDC42EP2 SCARF2 AMOTL2 PCDHGB5 ATOH8 GALC IQCE SACS ADAT3 HSPD1 BRPF3 ZNF41 EML2 DNMT3B CINP SBSN MPP4 PCDHB5 MBLAC2 STS HGSNAT RAB31 HOPX TTC32 IL11 EFHD2 OXSM SDHAF3 GPR68 APOOL ETV6 C11orf71 LTBP1 U2AF1 INSYN2B DNASE1 POU3F2 ACSL1 NES BABAM2 KICS2 COXFA4L3 TES SLC25A5 SQLE IQGAP3 BRD3 ADTRP PLEKHO1 BNIP3 PPP1R13L ARHGAP5 PVR STK24 TTLL12 STAG3 TBCEL ANKRD1 SPN HOMER1 CITED2 PRKAG2 RIPK1 NKX2-1 EGR2 MAN2B2 SRGAP1 HACL1 PGM2 H2BC21 ENO2 MYO6 ARNT2 SDF2L1 TTLL1 PRXL2C BMF LIMD2 ZFAT DLG1 RASA3 NIBAN1 HTRA3 MBNL1 TMEM97 HOXB7 ATP2B1 OLFML2B SLC25A19 MMP2 RAD21L1 COL6A1 SEMA4B REEP3 ME2 CLYBL DRD2 HOXC6 NRIP1 AIFM2 CD177 GRPR LOC102724594 SNRPA RGL1 VAX2 CNRIP1 TRAPPC10 BTBD19 ARG2 VASH1 RUNX1T1 ZNF488 CANX SCHIP1 SLC16A3 DDIT4 SVIL PDGFRA UNC93B1 BBS5 SPAG5 SEMA6A SLC22A4 WDR54 ZNF48 HOXA3 FMNL3 MLLT11 KRTAP2-3 ENPP4 TRIM38 MRC2 MOXD1 PAK3 GBE1 DYRK1B RHCE CHI3L2 TGFB1 CHPF2 ATP8B3 FEZ2 PPP1R3B PCBD1 SERP1 MPP7 AVPI1 SPOCD1 HAS3 TOM1L1 ZDHHC23 LPCAT2 NUDT14 IMPA2 TOMM34 CCDC86 CTHRC1 UGCG GPR161 OXCT1 SEC16B PDGFRB IFI35 PXYLP1 SEMA4A COL5A1 PTPRK CPQ ARHGEF28 FAM3C ATP2B4 LDLR ZNF692 PSKH1 POPDC1 SLC39A8 CPT1C AFAP1L2 IDH2 TEX19 CHEK2 PKIB ARHGAP33 ZNF112 MYO1E NETO2 KRT79 AHR HDAC11 TRAPPC14 CST1 MAP1LC3A CTXN1 SELENOO SEMA6B ANG DGCR8 MRTFB HNMT ANK2 DKK1 DLX1 RHEB SRGAP2 TAPBP VASN CD276 PMEPA1 ARHGEF19 RND1 PCDHGA1 PCDHGA11 KRT8 TNRC18 SCD ST3GAL1 FMN2 ST3GAL5 METAP1 COQ3 FAM110A MAFG NDNF ANKZF1 EMILIN1 DCXR FAM43A VCAN CPE SV2A CRYBG1 CSF3 IRS2 GXYLT1 NDUFB8 PECAM1 LOC728392 NCAM2 KCTD21 CAV1 UCP2 EIF4EBP1 NT5M ZNF200 XDH TGFB2 CASTOR2 PLEKHG2 PDCD2L HCFC1R1 EBNA1BP2 TMEM132A PRX DPH6 ZNF605 BST2 SERPINA6 CBR4 PCDHB14 SPOCK1 KLF9 MOCOS NUCB2 NCEH1 CTSF ZNF385A MCCC1 STARD4 STX3 CDH18 LIMK1 UBE2E3 TUFT1 EPHB1 BPI SFXN5 ITGA6 TNFRSF9 SIL1 CFAP44 ATP8B1 HOXB3 MMP16 H2BC15 SAMD9L MAP3K7CL PLCB1 CAPZB FANK1 GADD45B TCEAL3 INSIG1 TSPAN33 CHN1 KRT3 CSF2 BTBD3 SLC20A1 ZNF362 S1PR1 CENPE CEP83 SMIM10 MKS1 VXN UACA LRRC56 MAP7D3 VMA12 NOXA1 DNPH1 PRR11 LAT ROR1 CASP1 RASSF3 TMX4 C1RL IDI1 TSC22D1 TOMM20 HID1 MCOLN2 KIAA1755 ABHD2 SPTB NPAS2 RUMY1 SLC25A37 GPRIN1 MT1X PLEKHA1 GAS2L3 ANGPTL4 ASNS CLCN6 CCNL2 PPP1R3F MRM1 PFKP RRM2 DDI2 TAFA2 DBP C1S RHBDF2 ABTB2 EREG TNFRSF25 ABHD17C ERCC2 SANBR BIRC5 SHC4 CGREF1 RNPEP NKX6-1 TNFRSF10C CATSPER1 ZNF594 MMP3 TNFRSF11B ZNF827 CD163L1 ARFGEF3 SPOCK3 MYPN GMDS PBXIP1 GK RHBDF1 CYFIP2 RUVBL2 PRR4 TMEM71 STYX TYSND1 GYS1 HSD17B6 PDE7B FAM131B SLC2A3 PTPRO SAP30 ZNFX1 CEP55 SEL1L3 NREP KHK NUDT17 CHRDL1 PLXNA4 CCDC61 MUC1 PCDHB8 DLAT AKAP7 OTUB2 NPBWR1 SEMA6C MTLN CEMIP2 GNG2 KIRREL1 B4GALT5 ZFHX2 PHF11 PON2 IL1A BCL3 DLGAP5 SLC9A7 ITGB8 NRP1 NR3C2 SPRED3 ATP9A TRPV1 CD302 KCNJ8 PPFIA4 BMP1 TMC6 XXYLT1 MAML2 PAQR3 PPM1J IGFBP3 GYPC TAPBPL TRANK1 GFPT2 CCDC120 TROAP ST3GAL2 PROCR ADAM15 TMEM170B DOLK XAF1 MYC PCSK4 FGFR4 PLAAT3 LYPD1 CDKN2B DARS1 BNC1
